Paper: PMC10730406
Source: Rummagene, which extracts columns of genes from supplementary tables. Genes are given as human symbols even where the study used another organism, and not in the table's order.

Column: 42255_2023_936_MOESM10_ESM.xlsx-ED_Fig_1_a-Unnamed_1; 42255_2023_936_MOESM10_ESM.xlsx-ED_Fig_1_b-Unnamed_1
Caption: Statistical source data related to Extended Data Fig. 1
Genes (21): SLC12A4, SLC1A4, SLC1A5, SLC25A1, SLC25A15, SLC25A28, SLC25A42, SLC25A47, SLC25A48, SLC26A1, SLC35G3, SLC36A1, SLC38A1, SLC38A2, SLC38A5, SLC38A7, SLC4A9, SLC6A14, SLC6A8, SLC6A9, SLC7A8

Column: 42255_2023_936_MOESM10_ESM.xlsx-ED_Fig_1_c-Unnamed_1; 42255_2023_936_MOESM11_ESM.xlsx-ED_Fig_2_h-Unnamed_2; 42255_2023_936_MOESM4_ESM.xlsx-Fig_2_i-Unnamed_2
Caption: Statistical source data related to Extended Data Fig. 1
Genes (13): SLC1A4, SLC1A5, SLC25A1, SLC25A15, SLC25A28, SLC36A1, SLC38A1, SLC38A2, SLC38A5, SLC38A7, SLC6A14, SLC6A9, SLC7A8

Column: 42255_2023_936_MOESM10_ESM.xlsx-ED_Fig_1_g-Unnamed_1; 42255_2023_936_MOESM3_ESM.xlsx-Fig_1_h-Unnamed_1; 42255_2023_936_MOESM3_ESM.xlsx-Fig_1_i-Unnamed_1
Caption: Statistical source data related to Extended Data Fig. 1
Genes (14): SLC12A4, SLC1A4, SLC1A5, SLC25A1, SLC25A15, SLC25A28, SLC36A1, SLC38A1, SLC38A2, SLC38A5, SLC38A7, SLC6A14, SLC6A9, SLC7A8

Column: 42255_2023_936_MOESM3_ESM.xlsx-Fig_1_e-Unnamed_2; 42255_2023_936_MOESM3_ESM.xlsx-Fig_1_f-Unnamed_2
Caption: Statistical source data related to Fig. 1
Genes (12): SLC12A4, SLC25A1, SLC25A15, SLC25A28, SLC25A42, SLC25A47, SLC25A48, SLC26A1, SLC35G3, SLC38A2, SLC4A9, SLC6A8

Column: 42255_2023_936_MOESM11_ESM.xlsx-ED_Fig_2_g-Unnamed_2
Caption: Statistical source data related to Extended Data Fig. 2
Genes (16): PHGDH, SLC12A4, SLC1A4, SLC1A5, SLC25A1, SLC25A15, SLC25A28, SLC36A1, SLC37A4, SLC38A1, SLC38A2, SLC38A5, SLC38A7, SLC6A14, SLC6A9, SLC7A8

Column: 42255_2023_936_MOESM4_ESM.xlsx-Fig_2_h-Unnamed_2
Caption: Statistical source data related to Fig. 2
Genes (15): PHGDH, SLC12A4, SLC1A4, SLC1A5, SLC25A1, SLC25A15, SLC25A28, SLC36A1, SLC38A1, SLC38A2, SLC38A5, SLC38A7, SLC6A14, SLC6A9, SLC7A8
